Source: Rummagene, which extracts columns of genes from supplementary tables. Genes are given as human symbols even where the study used another organism, and not in the table's order.

Genes (8): SNX4, SNX33, SNX6, SNX15, SNX17, SNX27, SNX7, SNX12
Column: fnagi-10-00079.nxml--SNXs
Caption: Table **1**  Roles of SNXs in Aβ generationSNX4SNX6SNX7SNX12SNX15SNX17SNX27SNX33

Paper: PMC5879135
